Paper: PMC11233389 (part 6 of 9)
Gene lists read by software from the paper's tables and supplementary files (Rummagene). Names were converted to human gene symbols, whatever the organism studied; row order is not kept.

Column: 12031_2024_2236_MOESM10_ESM.xlsx-common_ave_AD9-geneName
Genes (1837): PLTP, DCTN6, ZNF568, GRID1, USP33, ICA1L, TTC28, ILKAP, SMC1A, PDXDC1, PRELID2, AAGAB, RASAL1, TBC1D5, ASAH1, EML4, SIK3, MANBA, PHF21A, NAV3, UGGT2, ARHGEF28, ADD3, PKP4, CCSER1, PRKACB, SPPL3, ATP8B4, RIMBP2, LRRC7, TYW1, GABRA2, PAXBP1, NFKB1, PAPPA2, CAMLG, REPS1, CCAR1, YTHDC2, FIP1L1, AP3S1, ATR, TNRC6C, RPH3A, LARP4, GPD2, PHF20, TMEM144, MMS19, CWC27, ATF2, ATP11B, MAP3K21, FAM117B, DDX50, MCF2L2, DCUN1D4, PCNX4, CREBL2, ARL13B, GPR158, GARRE1, TCEANC, MTDH, ARHGEF10L, SHKBP1, UTP25, ZNF577, POGZ, ATP5PD, USP8, TRIP12, PPIL4, PTPRD, KCMF1, APPL1, UCHL3, ACER2, DBT, RPAP2, XPO4, TCAIM, ABCC4, HTT, MTCL1, DROSHA, RSBN1L, NOP58, AFF2, ALG8, SLC11A2, ELF2, NCOA2, SCFD1, GNPNAT1, SIN3A, MYO9A, CEP112, KREMEN1, SLC35D4, HYCC1, CBFA2T2, SLC38A6, SLMAP, TANC1, UBXN2A, TRIM2, TLE4, CAP1, STAM, DYRK1A, METTL3, FAM169A, BBS9, KAT6A, SLC8A1, NR3C2, MRPS35, DYNC1H1, TRMU, TTBK2, CCDC30, FANK1, INTS6L, ZCCHC2, ADGRV1, DNAJC1, MSANTD3, ADIPOR2, SLC38A9, VPS13A, PIAS1, BUD23, TNFRSF21, SCP2, PUS7L, TMEM116, CBFB, PLPP1, ASXL1, LPGAT1, FAT3, ATP9B, CCDC148, PALS2, RFC1, KLHL3, SPG11, RBM26, TLCD4, TOP1, EDIL3, RGS7, NFAT5, LRRC4C, ZSWIM6, GOLPH3, CHST15, CCT2, ENGASE, GALK2, SIRT5, IQCJ-SCHIP1, USP37, TRAPPC12, ZNF532, CLVS1, MED12L, FBXL13, NDUFA10, PIGK, UNC13C, HECTD4, RHOT1, RBM23, ARHGAP5, CREBBP, ATXN10, URI1, BIRC6, BEND6, PROX1, RUNDC3B, WWC3, DLGAP1, GOSR1, DST, TANK, SH3GLB1, SAP130, GPATCH8, MTUS1, RSF1, COX5A, SYT16, SAFB2, GOLGA4, KIF2A, CARNMT1, WASHC3, GLB1, RPS6KA3, VCAN, WDR49, OAT, RBM41, POLD3, FHOD3, FMN1, BBX, DLAT, MARCHF6, SLC35F5, KCNT2, MTREX, EML5, SOX5, COG6, TBCE, SSBP2, KIAA0319L, PIK3C3, SND1, ESYT2, PITPNB, PAN3, RNF13, TTC3, TRMT1L, WDR1, AGK, KLHDC1, KCNH8, GTF2F2, PIK3R1, POLI, BMP2K, AKT2, ARHGEF7, RNF38, NIPBL, ASIC2, ATAD1, WDPCP, SRPK2, USP54, ANKRD36C, MCM9, MAN2A1, PAK1, HECTD1, SORBS1, GDAP1, RBFOX2, TBC1D31, FANCB, TMEM181, FBXL17, RALGAPA1, CLNS1A, KLHDC4, VPS13C, SLC20A2, INTS2, PDE1C, RAB3GAP1, AFG2A, SGPL1, CDK13, INTS8, ASB3, HIF1A, RBMS3, STX17, PRRC2B, ZC3H7B, ARB2A, CDK8, ZNF638, CLTA, PPP4R3B, PDS5A, ATG16L1, PDZD2, PDIA3, MGAT5, SLC12A2, ST18, COG3, CUL5, RUSC2, CAPRIN2, RNF214, NAXD, ADAMTS19, RC3H2, LMBRD1, TMEM67, PRKD3, TRAPPC6B, MCTP1, L3MBTL4, MSH4, JKAMP, GNAQ, PARN, SERGEF, LUC7L2, TUT4, CUX2, TMEM87A, RABGAP1L, ZNF827, CDS1, BCO2, MIB1, ZFX, CLPX, DAP3, PSMC3, TIPARP, ARID4B, TTC27, VAMP3, VPS54, CELF2, DNA2, KLHL8, MARK4, MRS2, KLHDC10, KPNB1, EHBP1, KMT2E, SYMPK, CNOT10, PTPRM, MAP4K3, SLC25A12, ATP13A3, ADPGK, HECW1, FMNL2, IQSEC1, ADARB1, SLC25A26, LRP2, STAMBPL1, HUWE1, EML1, CHD9, RSRC1, EEF2K, CCNY, PTPN4, MSH3, LARP1, SLC24A2, PAK5, TTC13, SOS1, UXS1, TAOK1, QSER1, ACAP2, MFSD8, GPR155, KRABD5, PREX2, WDFY3, FNDC3A, ACVR2A, LRRC37B, CCDC126, ZNF426, RPS6KA6, ORC5, SCAMP1, ST6GAL2, RNF111, MDGA2, PLEKHM3, DBP, NUP98, NDST3, HACL1, NETO2, IRAG2, CCDC47, ABHD2, USP34, TCF4, TRA2B, GRIN2A, IPO9, CEP85L, TM7SF3, CLIP4, DDHD2, CLOCK, HIPK2, ATXN7L1, CNOT2, VEZT, STOX1, SSH2, TGIF2-RAB5IF, RNASEH2B, NELL2, PPP2R2D, CNOT6, COL21A1, SPPL2A, ZMYND11, HNRNPM, CAMSAP2, ECPAS, INTU, CFAP210, CREG1, ABCA3, SMAD2, PPHLN1, USP32, USP25, PPP1R13B, HABP4, SUPT5H, ACOT8, PHF8, FHIT, NRXN1, ARMC9, UBR2, RO60, TARBP1, OSBPL1A, RAPGEF4, ATP8B1, MAP3K4, ZNF451, SDCCAG8, ABL2, LRRC8B, RABEP1, KAT14, PSEN1, CCDC88A, AFF1, VWA5A, METTL6, GPN3, ZSCAN26, FOXJ3, FBXL5, PDE7B, CNTRL, SSX2IP, PTPRK, ARHGAP26, CRIM1, ATXN7, MAGI1, ZFPM2, RANBP2, VRK2, ADGRL3, PPIL6, SLC45A4, CPNE8, NTRK3, CDC27, RYR2, SANBR, LUC7L3, CACNA2D1, CERCAM, TRPC4, NPAT, FAM135A, ZMYM4, STX6, MAP2K4, QTMAN, AGPS, ARID1B, SLK, GNAI2, SNTG1, FSIP1, GPBP1, SBF2, CLEC16A, AMY2B, EVI5, DSCAM, CHL1, SRBD1, CACNA1C, OXSR1, RHOBTB3, SH3GL3, EPB41L2, NCOA1, NUP205, STK33, AAK1, ZYG11B, PTP4A2, MIA3, NALCN, RGS22, MYO1E, MINDY3, BRD10, PAFAH1B2, KCTD3, TMOD2, TADA2A, EPS15, STXBP5, NELL1, CCDC91, ZNF841, ABCC1, PLD1, MYO16, ITGB3BP, PIK3C2B, GLE1, ITGA7, FNBP4, NFATC3, RPS6KA5, NRXN3, DOCK4, IDE, TNIK, RBM6, TOX, PKN2, RASA2, ATRNL1, ERC2, NCEH1, IQCK, QRICH2, TMEM128, TIMM23, TM9SF3, ITPKC, MNT, UBXN4, TFDP2, HDAC5, USP24, NHLRC2, EPB41L4B, ZMPSTE24, NIPSNAP3A, DNAAF9, SPIDR, NDUFB2, AGAP1, ARHGAP17, SEC24B, CDK5RAP1, BCL2L13, CASD1, SKAP2, FBXW4, SPG21, LDLRAD4, TLN2, POFUT3, MORC3, PTGES3, C6orf136, CACNA1E, AMD1, EMSY, HERPUD2, NAPEPLD, SHANK1, APLF, N4BP1, NMT1, FTO, KPNA3, VPS13B, TIA1, CNTLN, FBXO7, WDR17, CTC1, PIKFYVE, HOOK3, SCLT1, GKAP1, KHDRBS1, RANBP9, LPXN, HMG20A, TBCK, USP45, SNX7, COL24A1, REXO4, ERBIN, BABAM1, DNM3, PLEKHM2, DEPDC5, BTBD10, ADGRB3, DGKE, BAZ1B, ELP2, TUBGCP3, HAGH, NRXN2, GALNT14, ZNF652, BTBD7, FAM193B, NRCAM, TERF2, PCDH9, PEX3, THRB, ERBB4, RIMS2, METTL25, WDHD1, NDFIP2, BDP1, MOBP, TBC1D12, CNTN5, AK9, PWWP2A, TCF12, RYK, CNST, NOLC1, NKAP, MTRF1, FLVCR1, CARF, MBD2, IFT74, USF3, DHX36, UBE3D, DCLK2, SLC38A7, COP1, CUL2, ARPP21, ZFR, HMBOX1, ZBTB44, KIAA1217, SAMHD1, MYCBP2, XRN2, NLGN4X, VIPAS39, GOLIM4, TBC1D22A, ARAP2, RXFP1, CAMK4, APPBP2, SCYL2, ADAMTS14, HNRNPC, TIAM1, CACNB4, MAPK8IP3, TTC39C, NCBP3, MTUS2, INO80, TTC7B, ZNF644, IFT46, UIMC1, TARS3, FBN1, VTI1A, SEMA4B, TSN, PLCE1, TENM3, RSRC2, CAMKMT, FRMPD3, SMG1, KPNA5, HACE1, LETMD1, FAF1, PAPOLA, MIPOL1, DGKD, PTDSS1, PRDM2, XPO1, PTGR1, CEP128, RASAL2, MAPDA, LMBR1, ARMC2, MFN2, SV2B, VPS8, MTHFD1L, CPEB3, DENND1A, SLC16A10, TYRO3, STT3B, TXNDC16, RAB7A, PCSK5, ANO4, ATP8A1, TULP4, EXOSC1, UBE2Q2, RTF1, CYP2J2, FOCAD, PHTF2, CRPPA, DNAH7, NAB1, GPR107, CSPP1, CLASP2, NCAM1, NOPCHAP1, ZFAT, GPC5, MARCHF8, DNAJC3, ANO5, ARHGAP12, COBLL1, KDM2A, ZC3H14, THAP4, KIF1B, GAB1, LRP6, BROX, FAM13B, ANK2, CACNA2D3, KLHL2, IGF2R, ATP6V0A1, GLT1D1, PAPSS1, DYM, NARS2, NCOR2, DCAF17, BICRAL, C3, IFTAP, C2CD5, UGP2, KTN1, SUZ12, UBN2, CRYL1, ZFAND6, GLCCI1, UBE2G1, NPEPPS, DGKB, NAPB, PTN, ST6GALNAC3, SRFBP1, MVB12B, GRAMD4, GCLM, FARS2, MED13, STAU2, CPNE3, ZNF292, SUSD1, APP, PCMTD1, NF1, DIP2C, CSGALNACT2, SFMBT1, DHTKD1, HSPE1-MOB4, FBXO11, RAB3IP, GLIS3, SYT1, KCNH7, G3BP2, FAM228B, GGA1, FUT8, ANAPC2, CCDC146, CLHC1, LYST, UBE3C, ST3GAL6, ZZEF1, RBFOX1, ZNF680, SHROOM3, BRAF, EPHA7, SLC30A6, NLK, TMCC1, FKBP5, AFTPH, ZNF236, SULT4A1, AP3B1, ARMCX5-GPRASP2, GRM7, SERINC5, DZIP3, KCNH5, RIC3, LPAR1, UBR5, BTBD9, TMEM50A, HECW2, DHX16, SNX14, PHLDB2, PPP6R3, OSBPL11, GUCY1B1, PRKD1, NUDC, MKLN1, C2orf42, TK2, PRPSAP2, SASH1, ZNF483, SUN1, SELENOI, ATG4C, SNX27, DDX10, PUM2, GOLM1, ELK4, DEK, MTA3, CCDC102B, DMD, CADM1, ZMYND8, ASPHD1, DTNA, GCN1, C10orf90, TNKS2, KIAA1549L, POLB, NPHP1, PCDH7, PRCC, ZDHHC21, TRIM37, BPTF, LRP1B, PLCB1, TAB2, FCHSD2, SLC22A23, TBCD, ZNF430, AFDN, DCAF6, SLC4A10, GIN1, ICA1, MLIP, CEP89, KDM5A, TMEM38B, ABHD18, PIK3CA, MTR, FXR1, PRUNE1, PASK, SQLE, QKI, GABPB2, TXNRD3, CDYL2, IBTK, GPBP1L1, ANKRA2, TTC1, GTPBP10, DDX6, ATP5F1C, FNIP1, PHACTR3, GPATCH2, SEPSECS, MRPL47, CACHD1, SNTG2, CNTNAP5, ST3GAL3, SGMS1, WASHC4, ANKRD13C, SFMBT2, TMEM132D, ANKIB1, GRHPR, SGCD, CPSF2, EEFSEC, RUFY2, FGGY, CEP192, AGTPBP1, CA8, SLC1A4, PMS1, ZNF418, SUPT16H, ACBD6, DNAJC2, RAD51C, PNPT1, ZNF736, CTNND2, SMARCC1, TASP1, CNTN1, PKD2, CLIP1, MPDZ, SPATA6, ADK, PSD3, RFX4, RNF216, SLC4A4, LMTK2, PPP2R5A, TTLL11, CHD2, TRDMT1, CACTIN, PITPNM2, SLC41A2, PCCA, ARCN1, ZDBF2, TDRD3, CORO1C, AKAP9, WDR7, UBQLN1, BCAS3, ACADM, ESCO1, TEX2, LPIN1, TMTC2, SIPA1L1, PIBF1, AUH, FOXK2, ITSN1, UBAP2, SLC43A1, AMBRA1, NUP153, FAM120A, SPAG16, NSMAF, DOCK7, PPP6R2, PRKCB, SEC62, ACP6, TTLL5, RNF19A, XRN1, DIAPH1, CACNA1B, ZCWPW2, ZCCHC4, ZFYVE9, FBXL4, COPS4, RSL1D1, ACAD11, CAPRIN1, CYP2U1, DHX34, UTP18, SLAIN1, LARP4B, TPST1, NFU1, VPS50, DPYSL2, UNC79, TNPO1, HERC1, PI4KA, REV1, UBE2D2, PRKAR1B, UBE2R2, ADCY5, LARP1B, MITD1, MCCC1, ZNF277, MAPKAP1, UBR3, ZFYVE16, UBE3A, PLPBP, ZC3H13, ECE1, CABYR, CDKAL1, HOMER1, KCNN2, GOLM2, ATAD2B, RNF169, TJP1, ARID2, TBCEL, TTC19, ABCA10, FHIP2A, JHY, STXBP4, R3HDM1, EFCAB11, DNM1L, MAN1A2, CSRNP2, RIC8B, NEDD4L, AVL9, POLR3A, SHQ1, CHD6, DIS3L2, NRDC, PRMT2, RERE, MAPT, ACTR10, HYCC2, RABGAP1, KLRC4-KLRK1, CAMK2G, ZC3HC1, CFLAR, SLC39A12, SPART, BIVM-ERCC5, MIER1, PRKCA, RAPGEF5, FAT1, PSMD5, AOPEP, PDE8A, UBR4, FAM171B, GRB10, TRIT1, ARMH3, ABI2, ATRIP, PTPN12, JMJD1C, ANKAR, PIP4P2, RASGRP1, CPSF6, YPEL2, GSPT1, PIP4K2A, FBXW7, RASA1, FOXP1, KHDRBS3, TBPL1, DMXL2, MORN2, RPRD2, HGS, TRIM9, UBE4B, IARS2, AFF4, SEC63, PXK, EXOC7, AK5, SOCS7, GARNL3, DENND5B, STRN3, TNFRSF11A, GON4L, SH3KBP1, TFAP4, MTMR3, EIF4G3, SLC25A16, PEAK1, SLC37A3, GDAP2, POLE2, KDM4C, TMEM135, FBXO9, APBB2, TTLL7, RPRD1B, SMARCA5, ZMYM2, RBM5, GPLD1, FARSA, SNX13, LATS1, DYNC2I1, CPEB2, USP48, MSANTD3-TMEFF1, RARS1, PDK1, VPS37A, CAPZA1, RAB6A, SLAIN2, LDB2, SLF2, ARHGAP32, GIGYF2, KANSL1, RAPGEF2, LRRC40, LCMT1, ADCY9, ZGRF1, FANCL, SCMH1, LTN1, SGSM1, SPATS2L, CDKL5, WDR20, MIA2, SCAPER, PIEZO2, PPP1R12A, ELMOD3, GLS, MFF, MYRIP, AEBP2, TUBGCP4, TBC1D4, REEP1, CLASP1, ANXA7, SCAF4, DCAF12, MBOAT2, CADPS, UBR1, MCU, PCNT, CDKL4, TBC1D1, ST3GAL5, TTC33, GUCY1A2, AKAP12, NEMF, HMGCLL1, TASOR, MAGI2, SENP1, HDGFL3, GLIS1, PTPN13, PARG, DOCK3, MAP7, PEX6, ANKHD1, NIPSNAP2, AZIN1, NSD1, SUPT3H, DNAJC6, ABCD3, SBDS, SWT1, GSK3B, PHF7, CACNA1A, CHIC1, ANKS1B, ZNF766, IFNGR2, NME7, SMAD5, MAML2, TOGARAM1, GDAP1L1, CRKL, ZNF608, RPRD1A, CAMSAP1, NSD3, HERC4, SYNE1, ZKSCAN1, PSMA7, EPB41L5, SPECC1L, ELP3, LAPTM4B, SPATA7, VWA3A, PAK3, CRBN, UBE2K, CWF19L2, LCORL, BAZ2B, REEP3, LOC127814297, OCA2, FCHO2, RBM33, NSD2, ZNF559, NBEA, GDI2, ZHX3, GOLGA1, ALMS1, PALS1, NOL10, TET1, ENOX1, VPS35L, RALGPS1, MYO5A, GLRX3, PIAS2, ETFA, GAPVD1, MDN1, FOXN2, FGD4, SCN8A, SEPTIN11, NBAS, ELAVL2, PEX1, SLC30A7, ARHGAP21, PRRC2C, ZNF148, RAB2A, COG2, VDAC3, ANKRD17, PHACTR1, ARFGEF1, ANK1, GSR, COA1, PPA2, LEPROTL1, UBXN7, AKT3, PPM1D, EXOC6B, SLC39A10, NCKAP1, MAPK8, BRWD1, LRBA, PDCD4, MTHFD2L, PDHX, USP1, NDUFS1, KATNAL1, OLFM3, YAF2, SHOC2, ARHGEF12, EGLN1, STARD10, ROBO2, B3GLCT, NFIB, VAPB, CELF1, MTMR10, RNF115, NPAS3, DLG1, TEFM, YY1AP1, GRIK2, UBAC2, PTK2, RNF138, SLC38A1, CDC42BPA, PRIMPOL, PRDM5, YEATS2, PI4KB, TBC1D19, IQCE, UNC80, SLTM, NCAN, PPP4R1, GPSM2, NEK11, MCTP2, ATP9A, CCT3, OMA1, PRUNE2, RNGTT, KIF16B, RPS6KA2, ZNF91, CEP72, DNAAF11, AQR, LCLAT1, ZNF346, CIZ1, HM13, SEPTIN6, RALBP1, PCNX1, ZNF609, STXBP5L, ARFGEF3, ARHGEF26, NIN, GABRG3, HSPBAP1, MLH3, SENP6, FRMD6, KCNMA1, SNTB2, AHI1, ACSL1, RLF, SETD2, EP300, WDR41, TMEM268, KAT2B, RASSF8, STAU1, IFT88, ZZZ3, SDF4, USP14, ATXN2, CAMK2A, BFAR, ASPH, PER3, ERCC4, CSMD3, PLPPR5, PDE4B, GNB1, ASH1L, ARHGEF3, TMEM245, HYDIN, MARK1, GMPS, CCDC62, OXCT1, TNPO3, SHPRH, EPSTI1, CSNK1G3, ZC3H18, DRC1, PCMT1, KIAA0930, CASP8AP2, ME1, GAS7, PPP1R12B, RICTOR, PTPRO, DPP8, FMN2, LRRFIP2, KATNAL2, WDR19, ATP8A2, KLHL24, SUCO, TP53BP1, ARHGAP35, MNAT1, FER, ATP2C1, SMYD3, PGAP1, HIPK3, EP400, DYNC2H1, RNF149, KDM1B, CRLF1, AASS, DYNC2LI1, ITPR2, XPO7, METTL8, ERC1, ARID1A, REPS2, BRWD3, ANKRD44, NF2, ARHGAP44, SNX1, PSMD14, PKNOX2, TAX1BP1, EIF3A, RBM39, KIAA0319, LRCH2, OTUD7B, CHSY1, COBL, NAA25, CDC14A, ICE1, DCP2, TMEM232, SATB2, LRCH1, DENND4C, TRIM4, NRG4, CAPN7, APC, GRK4, SEL1L3, GLIS2, CCSER2, ATXN1, ZNF829, NUP155, PEX5L, PLEKHA5, CLK1, ANKRD12, NUP54, SOS2, FGF12, PARM1, PIGN, METTL16, RAPGEF6, CNNM2, DENND1B, SMC3, RANBP3, SPAST, PCNX2, RAB23, KITLG, MSRA, PPP1R21, LZIC, KAT6B, ANKRD11, ERI3, PCM1, SETDB2, KHDRBS2, BCLAF3, CEP350, FAM114A2, MED29, MAP4K5, MYH10, MEMO1, CNTN6, LIFR, PKIG, ANKH, DOP1B, NRF1, KIF6, TRIM33, GAS2, NEK7, STAG1, GABRB2, GPATCH2L, NPTN, RC3H1, RBBP8, EPN2, FAM216A, MAP2K5, SETD3, BMAL2, SATB1, CHN1, AKTIP, EZH1, NAA16, BRINP1, FERMT2, VRK1, TPK1, MLLT3, RHBDD1, FAR2, KMT2A, PHKB, TNRC6B, GALNT17, PRRG1, DNAH14, SLC35D2, SLC33A1, PCLO, LRRK2, TAF2, OGA, NOL4, ANKRD26, PDE4D, ATL2, BMPER, PHLPP1, MARK3, GABRB1, CGNL1, CSE1L, CHD1L, RNF144A, HP1BP3, ASAP1, MGA, DISC1, GLTP, RPS6KB1, TLK1, CEP85, CHD8, MAPK10, TANGO6, ROCK1, HPS5, YME1L1, TRHDE, ZNF800, PLPP4, ZNF362, PICALM, RMC1, SPECC1, SYN3, UBA2, VMP1, MAST4, SYNRG, PHC3, CHD7, CNOT1, DYNC1LI1, UTRN, SHTN1, AIG1, PRORP, MAP3K5, TIMMDC1, PARP8, ARIH1, CLINT1, USP9X, KANSL1L, ITCH, HSPA4, STK40, VAPA, HDAC9, STK3, BRINP3, KALRN, NTRK2, LDLRAD3, DRC8, C2CD3, LRCH3, CCDC191, NRIP1, ARFGEF2, ALS2, CCDC7, BMPR2, NDUFAF7, TUT7, TACC1, IQGAP1, TMEM138, RNF10, FCHO1, NECTIN3, TMEM165, RFX3, EXOC6, ZNF124, TRPC1, SAFB, GPR137B, DCLK1, MIMS1, APOOL, CATSPERE, DPY19L1, GRK3, ZNF423, ATP2B1, USP31, PREX1, ATRX, PATL1, OSBPL9, MAPKAPK5, CCDC9, ADCY2, PTPRT, ALAS1, NFXL1, FNDC3B, DPYD, TOM1L1, GNPTAB, CDC42BPB, PPP4R3A, SAMD4A, PHIP, CPLANE1, CCDC66, NDRG3, VPS26A, PSMB1, TMEM41B, DDX17, CYFIP2, DGKH, ETNPPL, AP3B2, CDYL, ATG5, UNC13B, BACH1, FARP2, CREBRF, PLEKHH2, SOX13, SLC60A2, WAC, GALNT18, MED13L, NADK2, CADPS2, ZNF420, UQCC1, SH3D19, GXYLT2, EMC2, GNAO1, RELL1, LONP2, DNAI4, KIF5B, IPO11, UNC5C, FRYL, TUSC3, ANO10, EYA3, CEP70, CACNB2, ZUP1, JAZF1, RYR1, ATP11C, RPS6KC1, TAF1, RECK, RTN1, N4BP2L2, KIDINS220, PTPRA, XKR9, NEK1, RIMS1, BTBD8, ZDHHC20, NEO1, WDR27, SCAF8, SMAP1, PTPRR, KCNQ3, SLC4A7, FIG4, AKAP7, PACRGL, CABCOCO1, CNOT9, KAZN, ATP6V1H, DPP10, DNAAF10, NOM1, ATF1, SNX30, SLC2A13, FASTKD1, ANK3, ZNF74, MIGA1, EEF1AKMT1, EHMT1, PPFIA1, DPP4, RTN4, EFCAB6, LARGE1, DGKI, DHDDS, STRN, GABBR2, NEBL, FPGT-TNNI3K, ADAM32, GTF2I, CUX1, TRPS1, DHRSX, KMT2C, SENP2, ATE1, MEIS3, FKBP8, DOCK1, KDM1A, NDUFB5, BTAF1, MTCL2, PHTF1, VWA8, LINS1, SRCAP, SORL1, MAPK1, DENND4A, CHM, MTMR12, KCNH1, TBC1D14, PHACTR2, PHF14, CWC22, MGLL, CEP43, ARHGAP10, TANC2, ERCC6L2, SEC11A, CDC14B, TRIM35, SPAG9, ST7L, POLR3C, MAPK9, STK39, CNKSR2, SOBP, FGFR2, FRY, PKNOX1

Column: 12031_2024_2236_MOESM10_ESM.xlsx-common_ave_control1-geneName
Genes (1995): HPRT1, IGF2R, GRIPAP1, RAVER2, TASP1, ANAPC2, NCAN, SLC16A10, PHF21A, FNBP1, ATG4C, EP300, TMOD3, SORBS1, HDGFL3, SORT1, SASH1, ITGA7, USP42, RBM39, MIA2, FTO, DTNA, APP, RPRD1B, MRRF, RDX, RLF, BMPR2, SEPTIN7, WDR33, DZANK1, AMOT, PSD3, DNAJC16, PALS1, LRCH3, KHDRBS1, RNF13, RUNX1T1, RASA2, GALNT9, TRA2B, CAP1, RILPL1, CAP2, ZCCHC2, CTNND2, YAF2, RPS6KC1, SHOC2, NRXN1, KANSL1, CDC14A, FAM171B, DNAJC13, FAM114A2, ZNF827, TTC13, ZNF430, PHACTR1, VAPB, MIMS1, TUT4, TYW1, SENP1, ARHGEF26, TRIM24, UBE2D2, ZZZ3, OXCT1, LIMK1, DENND4C, PIKFYVE, SEC24B, REPS2, SLC39A10, PPARGC1A, TIAM1, SRFBP1, KCNQ3, PPP1R12A, HMGCS1, FKBP5, SRP72, MITD1, ECPAS, DGKH, YEATS2, PRTFDC1, DENND4A, CREBBP, POLB, CYP2J2, TGS1, CNTLN, NPLOC4, EGF, FBXO9, DCTN6, PCNX1, MAGI1, STX17, ATP8B4, GOLM2, NAA35, HENMT1, OPA1, PSME3, TIA1, KIAA0319, UBAC2, VPS26A, PTPN13, EGLN1, SHTN1, USP10, TP53BP1, DNAAF10, TMOD2, NUP153, NEK1, GOLGA5, GPCPD1, DNAJC3, RFX4, TMEM131, ZNF451, SLC20A2, DYNC2LI1, HECW1, MTPAP, MSH3, RTN3, CDC40, VPS37A, DSCAML1, HDAC5, RBMS3, JARID2, GPHN, HMBOX1, GPSM2, ABR, TERF2, SLC30A6, OTUD7B, TRAF3, ADAMTS19, YTHDF3, STRN, ABLIM1, SLC12A2, HMGCLL1, ANO5, ZC3H7A, ZFX, EFCAB13, MEF2C, CBL, ZNF652, MIB1, MOB1A, STK40, FHIP2A, SBF2, NPAS3, LCLAT1, CABLES1, FAM20B, LMNB1, ADAM22, GLS, OAT, SYT14, PIP4K2A, B4GALT6, NLGN4X, BLTP1, EXOC6B, TNPO1, SWT1, NAA25, BRWD1, KCNH8, CDC14B, REV3L, KTN1, SLC9A9, NOPCHAP1, RTF2, TBCE, SNTG1, PTPN9, NFXL1, NUP42, SMG1, PAK3, TTC19, EIF2S3, FAN1, LRP1B, RHBDD1, PIAS1, CAPZA1, COBL, BAZ1B, ACTR3B, WDPCP, MAP3K5, SBDS, TBPL1, PSMA7, SATB1, CEP112, PHIP, DNM1L, ERBIN, CAMSAP2, UBXN2A, ARHGAP10, RNF34, BRD10, PPM1H, UBXN7, RABGAP1, CDH20, MIPOL1, BMAL2, MOBP, CHD7, FBXO11, ACAD11, KLHL3, MARCHF6, MAPDA, SLAIN1, TMEM245, RALGAPA1, TNIK, ARID4B, AGBL3, PREX2, ALMS1, ZNF510, FAM120A, FHIT, ASH1L, NCEH1, WDR43, EIF3H, ERC1, TBC1D14, TMEM260, AK9, KIAA1958, AFTPH, SIMC1, ATL2, SNX1, NDUFA10, TAMM41, ZNF418, MAGI2, CDC73, DENND1A, ETV5, RERE, ARMC2, SND1, DYNC1LI1, GPATCH8, ITSN1, TSNAX, PRKG1, KCNH7, RMDN3, MSRA, TXNDC16, CEP162, MTA3, PSMD5, WDFY3, LOC127814297, PLPPR4, DYNC1H1, FBXL17, LDLRAD3, MYO16, ERC2, FIP1L1, GRB10, CTC1, STAU1, ST7L, TAX1BP1, ARHGAP17, VEZT, ZBTB11, RTN1, ADCY1, CHD1L, ARL13B, RRM2B, PKN1, SLC25A24, ITCH, PICALM, MTMR10, HEATR5A, TMEM132D, PPA2, SLC4A10, ANKRD30B, DLGAP1, CMYA5, RIF1, CHL1, PPP1R12B, FBXL13, PPP1R13B, BMPR1B, CCAR1, HAUS1, CADPS2, GOLPH3, ZNF609, LIN54, ACACA, R3HDM1, TENM3, RGS12, HIPK3, SEPTIN11, ZMYND8, ZFC3H1, ABCD3, DZIP3, CDC42BPA, ANK2, RGS7, PLEKHH2, NTRK2, SPG21, AKR1A1, GRK3, CEP70, ADGRV1, SMARCC1, CRYL1, FAM193B, PITPNC1, L3MBTL4, SFMBT1, VWA3A, AUTS2, PCCA, TTLL11, EPB41, CACNB4, IQGAP1, SERPINE2, TRIM33, MRTFA, ZNF532, CASP8AP2, NTRK3, SPAST, TRAM1, EYA3, RNF180, DLAT, NPM2, ZBTB10, TNKS, CHST15, CDK17, PRMT2, SMYD3, BACH1, GIN1, UBAP2L, DOP1A, BCL11B, TCEANC, IFNAR1, NDRG3, ZNF254, PRRG1, ARFGEF2, KATNAL1, DIS3L, DDI2, ARHGEF28, FAF1, DPYD, ZNF236, DOP1B, TMEM116, WDR7, NEO1, RASGRP1, VDAC2, SPIDR, TXLNG, SCN8A, PPP4R1, SSH2, SUPV3L1, CAMSAP1, KITLG, C10orf90, KIAA1549L, EXTL3, GATAD2B, TUBGCP5, FCHO2, PWWP2A, LRP6, PPIL6, CORO1C, ATAD2, ZDHHC20, GOLGA4, NCOR1, KMT2E, CEP85L, TM7SF3, ZCWPW2, STXBP3, PLEKHM2, RAB2A, H2AZ2, SLC41A2, FAM185A, TANC2, PHTF1, MANBA, LIMCH1, ATAD1, GFOD2, UBR5, UBP1, FBXO38, EEF1AKMT1, SMAD2, WDR17, HACE1, KMT5B, MAP2K4, INTS6L, EML6, PARD3B, AKAP10, ZNF346, STAMBPL1, OGA, UBE3D, AHCTF1, SOCS7, DEPDC5, STXBP5, CCSER2, XRN1, TMEM87A, PRUNE2, ZNF577, TBCK, ZFPM2, OTOGL, ADGRB3, RASAL2, ST18, UQCC1, SLC25A26, ZRANB3, DPP10, LPAR1, VDAC3, UBE2Q2, ABCA5, AKAP9, DNAI7, CCDC88A, NPAT, GABRB2, HPS5, COX5A, GALNT18, ARAP2, RSRC1, PPFIA2, AGPAT4, RBM6, CEP350, MTOR, GRM8, ASPHD1, PHKB, PEAK1, JPH1, MARK1, CHN1, NLK, HTT, ATP5F1C, ACAP2, MAP2K5, FRA10AC1, TBC1D31, NDC1, POGZ, DYRK1A, NBAS, SSX2IP, SPECC1L, SEC11A, GOT2, ZNF148, TANK, WASHC5, USP30, NF2, ZNF800, MCTP1, SH3GLB1, PIK3R3, MRPS35, NCAM2, RASA1, SESTD1, PBX3, HECTD4, MAML3, DAGLB, SLC8A1, ARID1B, RBBP8, KLHL32, ASH2L, PHRF1, TPP2, APBB2, TNPO3, DCUN1D4, SMC3, LMBR1, PIK3R1, CACNA2D1, MTR, MED12L, REV1, ETFA, PTPRM, ATP8A2, SMC1A, BKGD, LRRC4C, RNASEH2B, RABGAP1L, NFATC3, UNC13C, ABCA3, KIF6, CEP128, ATAD2B, NFIB, C2orf42, PDE4D, NUFIP2, PLEKHM3, RIMS1, NKAP, STPG2, CEP290, CACNA1C, KIF16B, CPEB3, GALNT13, NEMF, RAB21, OMA1, SOBP, MEGF10, ITFG1, DCAF17, SLC4A4, VAMP3, CBX7, QKI, NRDC, HIKESHI, CDK14, DNAI4, MEIS3, WDR41, MOG, ATR, JHY, QSER1, TLE4, GABRG3, KLHL8, LPGAT1, SOX6, TMEM165, GPR161, MARK3, LDB2, ZNF638, PANK2, HIBADH, TUBGCP3, FAM169A, CACNA2D3, ABCA10, DNM3, ZBTB46, DERL1, PPP6R2, MGA, KCNK2, UBE2R2, BCLAF3, SLC25A16, NUP43, ASXL1, PAK1, IPO9, ABCB9, ZNF483, CACNA1D, CUX2, CNOT6L, ZMYM2, ANK1, CNOT6, USP1, DENND2A, DCLK2, ANKAR, TCAIM, TIPARP, GNAQ, RNF217, ARHGAP21, MYT1L, PODXL, PREX1, REPS1, LCORL, TBCD, UBQLN1, ZC3H6, APPL1, CACNB2, SERINC5, ADAM9, SLC12A6, HNRNPM, LTN1, MTCH2, SCFD2, CYP2U1, TADA2A, LMTK2, NUP205, TNFRSF21, TLK1, NALCN, GON4L, COG6, PPP2R5C, FARSA, CRKL, PCDH7, STK33, YPEL2, SAMD4A, LRCH1, SAP130, RICTOR, PEX6, APLF, SCAF8, CLNS1A, N4BP2L2, SLF1, RNF115, CANX, ZNF730, ALS2, PTPRT, PRPSAP2, POLI, PTPRD, PTPRR, HSPA4L, YY1AP1, POC1B, EFCAB6, COLGALT2, GPLD1, EXOC6, FGGY, ABCB10, SYTL5, MICAL3, RBL1, KIF27, ELP3, GOLM1, SLC37A3, GLB1, DEGS1, IFT46, ABHD18, YTHDC2, MYCBP2, CDKL5, DOCK9, LONP2, RPH3A, LRRFIP2, IBTK, RSRC2, PIK3C2B, SGCD, PSMB1, TAPT1, ARFGEF3, AMD1, TTC3, PEX5L, MTM1, DYNC2H1, ARFGEF1, EPS15, TRPM7, RNF111, PKNOX2, LRRC39, CLVS1, EHBP1, PCSK5, TAF15, TRPC1, RNF10, CCSER1, POLD1, HIF1A, RNGTT, PRKAA1, ZSWIM5, NIPBL, UTP18, MED13, CREG1, INTS4, PAFAH1B2, MAPK8, EIF2AK1, THSD1, SLC10A7, VPS50, SDCCAG8, GABRA4, RUFY2, NOL10, SELENOI, PDPR, SNX11, MACF1, METTL25, BAZ2B, SMAP1, ADAM32, KCNIP4, ANO10, USP34, NRG4, CARNMT1, HACL1, FOXP1, FOXK2, DPP6, ELMOD3, SLC38A9, CACNA1B, HOMER1, SYNDIG1, USP24, PPP2R2D, CDYL, FBXW7, MYO1D, PRPF40A, AEBP2, TSHZ2, AGAP1, SGIP1, NDUFS1, PPP1CB, ZBTB44, TTC14, MGAT5, NUP98, TAB2, USP45, ANKRD12, TMX3, TFDP2, PTGR1, SEC62, EPB41L2, CPNE8, CWF19L2, PDS5A, UBA5, KCNN2, MTHFD2L, RNF220, LAMP2, HOOK3, PRDM4, QTMAN, AFG3L2, TRIO, PPP1R21, PARP8, TTLL7, MRPL47, HNRNPC, UXS1, ZNF124, PDHX, FNBP4, MLIP, DOCK4, RORB, ASXL2, ARID5B, ZBTB35, PDIA3, RPAP2, DDX42, RAPGEF5, FRYL, CDC123, GLS2, NAPEPLD, PAPSS1, PHTF2, TIMMDC1, STAG1, ACVR2A, CNTN1, TMEM50A, PHF14, URI1, PDE1C, NKIRAS1, DNAH14, CC2D2B, ATP10B, MAP4K5, ZNF880, FAM13B, ARHGEF12, TMEM192, UBXN4, KIF3A, EZH1, NETO2, KDM8, DNAAF11, COPG2, PLEKHM1, LRBA, ZNF292, SENP6, SLK, CNTN5, AMY2B, MFSD6, SNX6, ATE1, POLN, GABPB2, ZNF208, CAMLG, ABAT, NMNAT1, PRIMPOL, SLC11A2, EMC2, CRPPA, ZNF680, DDX17, CLEC16A, ABI1, MED13L, USP14, LRRC49, AFF4, GARNL3, PDCD10, STRN3, MFN2, PEX1, CARMIL1, PER3, SHPRH, RAB31, NUDC, SUPT3H, MORC3, IFT81, BCO2, GOLGA1, SUPT16H, ATXN7, SCAF11, UTP4, TACC1, GLIS1, RHOBTB3, ADGRL3, ADARB1, CEP192, CNTN4, ASIC2, MTCL1, TMEM268, ATP9B, ELF2, MBTD1, SOX5, SYNJ1, ATP13A3, NME7, IFT88, GRIN2B, ERI3, SCMH1, SLC38A1, BTBD9, RHOT1, SCFD1, IFT74, TASOR, CARF, FBXO7, GABRA2, DNAJC1, CUL2, PRRC2C, TMEM181, MLLT3, DST, PSMB5, HDAC11, YIPF6, PHACTR3, GLG1, DOCK7, OGDH, WWC3, RAB23, LZIC, PUS7L, PHAX, METTL8, MNAT1, SPTLC2, ETNK1, MED23, WDR47, EMC3, BRINP3, TPK1, LCOR, PACRGL, ARMCX5-GPRASP2, IQCK, ZEB1, EXOSC7, ADAM10, RPTOR, ZFR, NEDD4L, TMEM132B, PLPP1, UBA2, MFF, PPARG, HADHB, SETDB1, TOP6BL, FAM193A, PPP2R5A, TMX4, TULP4, KIAA0319L, GAS2, CADPS, MIER1, AGPS, RAPGEF2, TBC1D1, CLK1, RPS6KA5, CLASP2, ZFAT, NMRAL1, TRAK1, AFF1, CSMD1, PHF20, NLN, KPNA5, MEMO1, NUP133, CDK19, ZNF280D, SPECC1, CACHD1, SRBD1, PHLPP1, ARID2, EDIL3, GDAP2, ATRNL1, NSMAF, CLIP1, USP31, SCP2, NCOA3, AAGAB, UBE2K, IFNGR2, CCT3, ANKRD46, SETD2, MORN2, FANCL, NDST3, CTNNA2, KAT6B, SLC39A12, COA1, KIF5B, CDC42SE2, ADAM19, R3HDM2, DUSP16, MYO9B, LINS1, CDK8, GAS7, TRMT11, MCF2L2, GTF2I, PDE8A, ANKRD26, DENND2B, FAM228B, GCFC2, FGD6, ZKSCAN1, CPEB4, FAR2, KATNAL2, RALBP1, C3, INTU, EIF4G3, CTNNA3, PHACTR4, KLHL2, GRK4, SETD3, SAFB2, MYO9A, DCP2, ABCC5, AKT3, PCM1, EXOC2, NAA16, ACOX1, DENND5B, NR3C2, SANBR, CCDC3, PTBP2, ZNF91, USP48, USP33, AHI1, EPHA5, CLPX, SF3B3, MAP9, ELL2, SEC31A, GMPS, RAB3GAP1, DHX34, AGK, RBM5, NOL4, SATB2, SYNE1, UNC13B, CGNL1, INPP4B, AMPH, DDX50, CIRSR, ADCY9, STK39, BPTF, OCA2, NADK2, TARS3, ESCO1, CDC42BPB, SIK3, AP4E1, BCAS3, NSD1, RUNDC3B, MAPK4, NCKAP1, RTTN, PARD3, SLC30A7, DOCK1, ABI2, MTUS2, PTPN4, CSPP1, LARP4, PTBP3, PPIG, GRIP1, MAD1L1, TLCD4, TTBK2, MRS2, RABEP1, FBXL20, CEP95, DCAF1, DPYSL2, C8orf44-SGK3, SGPL1, AP4S1, RSU1, KCNMA1, VWA5A, UNC79, NDUFB2, AGL, ZC3H13, ITGB3BP, GDI2, DMXL2, GSK3B, GUCY1B1, TNRC6B, RIPK1, SERGEF, PRMT5, BRWD3, CHM, ATP6V0A1, ZC3HC1, EIF4B, TCF20, ANKIB1, GAPVD1, CLIP2, TUBGCP4, PCMT1, USP7, UBR3, FBXW4, KHDC4, ANLN, HECTD1, WDR44, TAF2, NARS2, CHMP5, RMDN2, EDC3, PBRM1, NEBL, SLTM, GIGYF2, NPHP4, ZDHHC3, ATG5, PEX3, TM9SF3, CCNY, SERINC3, CERS6, ARPP21, NOM1, GKAP1, ZMYM4, TRIM37, PRKAR1B, CD99L2, MIGA1, SNX2, STOX2, MARK4, PRKCA, CPLANE1, ANO4, FUT8, LRIG2, PACSIN2, PTN, PTK2, OSBPL10, KLHDC1, UGGT2, ADD3, TSG101, SLCO1A2, HBS1L, GCN1, KMT2C, DPP8, ICA1L, FAT1, MAP3K21, ATM, CBFA2T2, PDE4B, PTPN12, PPM1B, SPAG16, MCU, SLC7A6, DNAJB12, PIBF1, MINDY3, BABAM1, ZFYVE16, UBA6, ADPGK, MAP3K1, PLEKHA5, PHC3, TRPS1, WAC, ANKH, FMNL2, CABCOCO1, SORL1, ATP8B1, GGA1, NEURL1, CHD6, RNF169, EML5, CACNA1E, ECD, RIMS2, USP54, ELAVL2, FAM171A1, GAB1, RNF24, CSGALNACT2, DMXL1, AP3S1, FNDC3A, ZDHHC21, ICA1, SOS1, TYW1B, FER, PKNOX1, BAZ1A, FARP2, TRIM2, CADM1, AP3B1, SCAMP1, MYO1E, PRKACB, TXNL4B, NEK11, HP1BP3, PTGES3, WBP2NL, HERC1, ACTR6, HYCC2, SOS2, PAPOLA, PHLPP2, CRLF1, NBEA, CATSPERE, PI4KB, TRIP11, AP5M1, ZMYND11, MYO6, RMC1, SLC7A8, USP9X, RNF170, PLOD2, VPS54, UCK2, N4BP1, PPP2R1B, ZNF74, CWC22, CPSF6, UBE2F, GRIK2, SHANK1, NSUN6, MTO1, BRAF, VWA8, SS18, HUWE1, TBCEL, PCMTD1, PIAS2, MVB12B, TRRAP, GPBP1, PPP3CA, FGFR2, PIK3CA, NAPB, OSBPL1A, TBC1D5, COG3, KCNH1, GULP1, TAOK1, XPO1, TTC28, TDRD3, CCDC62, FKBP8, ITSN2, CHD9, NMD3, GFM2, ARHGAP12, PDE3A, MPDZ, ZNF528, AP3S2, SYT1, RNF19A, PTPRA, LIFR, ASPH, BIRC6, SLC15A4, PLPBP, MTNAP1, CBFB, ZNF608, FCSK, ANKRD13C, DCAF5, DLG1, CFAP210, ADGRL1, CNTNAP4, STARD3NL, CLIP4, ADD2, KDM6A, ZBTB49, SMAD5, SLMAP, USF3, ORC5, ZSWIM6, CCDC66, KHDRBS2, SIPA1L3, DYNC1I1, TBC1D22A, KIF13A, NIPSNAP2, TP53BP2, UBN2, USP28, CTCF, ZBTB40, MLLT10, CEP43, PPIL2, RAB6A, ARHGAP5, DEK, INTS2, GPBP1L1, NSD2, ORC4, ST3GAL6, TSN, XRN2, STX12, EVI5, RIC3, CCDC7, ARID1A, MMP16, XPR1, PTP4A2, NF1, ZSCAN26, LNPK, EPHX2, AAK1, DNA2, UGT8, THRB, NFASC, TYRO3, ERBB4, PPP4R3B, PSMD14, STT3B, KSR2, DBP, ERMARD, AKAP7, RARS1, SPPL3, HYCC1, PLXDC2, DROSHA, ILKAP, FAM117B, TRHDE, STK3, MTREX, PPIL4, PALM, UBR2, COPS2, ATP9A, RAB18, BTBD10, USP25, PI4KA, ATP8A1, TBC1D15, GOSR1, CYP20A1, RAD54B, PDE7B, DHX40, NELL2, MAP7, STX6, TOP1, KCNT2, MTUS1, PAIP2, FBXO25, RPRD2, CMPK1, SPATA6, NAV3, CUL3, ZNF277, NAB1, NR3C1, TBC1D12, DAP3, AKAP6, SPG11, BBS9, CWC27, CYFIP2, VPS35L, CDKAL1, COG5, ATP2B4, ARCN1, ARHGAP26, SEPTIN10, ETNPPL, SYT16, SIPA1L1, RAB3D, CDC27, SLC33A1, AASS, PPP3CC, ZFAND6, PRKCB, DYM, ATP2B1, PCNX2, ME2, PRKDC, NAXD, GCLM, UBE2G1, TRDMT1, FASTKD1, REXO4, AKAP12, SLX4IP, TRAPPC9, DTNB, GXYLT2, WAPL, MAPKAP1, GPR107, KDM5B, NRXN2, USP32, PCID2, PARN, ZGRF1, ATF1, RANBP9, CDYL2, ARMH3, COG2, SMARCA5, SPATA7, PHF12, GABBR2, MCCC1, NCAM1, NAP1L4, VPS13C, FAM135A, DHX35, MLH3, CCT4, MFN1, TIMM23B, TTC39C, ST6GAL2, OXNAD1, GNB1, ABHD2, VMP1, EPB41L4B, PRUNE1, PCLO, CSMD3, ASXL3, FNDC3B, UBE4B, HERPUD2, ADGRL2, AIG1, COP1, ACSL3, ATRX, ELK4, SLC44A1, SLC45A4, SLAIN2, LPXN, MTDH, DDHD2, TRIP12, SEC24A, XPNPEP3, CREBRF, PDS5B, PRELID2, SPAG9, MKLN1, ARIH1, ENGASE, NUP54, UIMC1, ACADM, EXOSC1, SFMBT2, ATP6V1H, RIMBP2, ATXN10, TMEM232, BLTP3B, CNIH3, ATP6V1C1, PSEN1, KIAA2012, CTNNA1, WASHC4, NCOA1, C2CD5, PAN3, CUL5, PKN2, TOGARAM1, CNTNAP5, AMBRA1, DZIP1, EMSY, HAGH, CERCAM, PLCL1, OXR1, VIRMA, FMN2, RUSC2, SLC4A7, SHC3, KLHL24, PTPRK, NEK7, ZMYM5, MSANTD3, CSRNP2, NRG1, ZNF544, PLD1, ATXN1, GLCCI1, SPPL2A, DPY19L1, STAM2, CAMK4, PAK2, EXOC5, CPAP, B3GLCT, LMBRD1, VPS13D, SH3D19, CCDC90B, MTMR12, IARS1, ADIPOR2, CCDC126, RIC8B, NMT1, FAT3, SLIT2, SH3GL3, RB1, ZZEF1, ATCAY, VPS13A, SHQ1, DGKI, BTBD7, SCAPER, RYR1, OLA1, ZCCHC17, WDR20, DHX57, HIPK2, ACER2, FOXJ3, SH3KBP1, RPRD1A, MDN1, CCZ1B, OSBPL11, ODR4, PANK3, BFAR, MINDY2, DRC8, ATP11B, ANKRD17, RIT1, PITPNB, SCYL2, MTMR3, AP3B2, NCOA4, PRDM2, DGKE, SIRT5, PATL1, MYO19, VRK1, ASCC3, CACNA1A, KCNAB1, HTR4, XPO5, EIF3A, MSANTD3-TMEFF1, RARS2, STAU2, CCDC148, SCLT1, BBX, ZHX3, BEND6, ZNF841, NSD3, ACBD6, PALS2, GOLGB1, NPHP1, KANSL1L, NEXMIF, POU2F1, SUZ12, CCDC91, RBM23, KDM5A, CRIM1, IFTAP, AFF2, RNF38, RPS6KA2, TJP1, NOP58, TNRC6C, RYR2, GPATCH2L, ATG2B, OPHN1, FOXN2, ASAP1, SRPK2, TMEM62, TTC1, ROCK1, PCYOX1, PNN, CDK13, SEC63, ICE1, METTL3, MBOAT2, SNX25, NELL1, ANKRD36C, RYR3, DMTF1, FAIM, CCDC9, TMCC1, UBR4, UBAP2, LRRC7, ZDHHC2, C6orf136, TRMU, CARM1, PARG, KIF1B, AUH, XRCC4, TMTC2, STOX1, PDE7A, ATXN2, SETDB2, HABP4, DDHD1, CSNK1G3, UROS, DENND1B, RALGPS1, DMD, MAP3K4, CABYR, YME1L1, FBXL3, NOX4, LUC7L2, CSE1L, KDM1A, DCLK1, APC, COL4A5, DIAPH2, ARNT2, TCTN1, PPP4R3A, KIAA1217, GRM7, TTLL5, SUSD1, NFKB1, FPGT-TNNI3K, GLT1D1, SCAP, STAM, METTL17, VRK2, PIK3C3, CNOT2, SMAD1, WDR37, SNX14, SGMS1, PCNT, MAN2A1, PDCD11, PHF8, KHDRBS3, RANBP2, DHX29, MAN1A2, BDP1, SDF4, SKIL, RFC1, USP8, PHKG1, ZC3H12B, RBFOX1, RELL1, JAZF1, TARBP1, NCOR2, BUD23, CCDC30, SMAD4, CCDC13, SSBP2, ARHGAP32, SYN3, ARHGEF9, PRMT3, UCHL3, FOCAD, PASK, RBM41, TMEM38B, GNAO1, CNTN3, IDE, PPHLN1, ANKHD1, IFT122, FBXL5, ELAPOR2, SUPT20H, PKD2, CCDC171, ELMO1, RSF1, CAPRIN1, FGD4, UQCRC2, PPP1R42, GRHPR, NRCAM, ABL2, CEP63, HSPA4, ERCC6L2, DDX6, MFSD8, AKT2, TRIM9, KAT6A, RGL1, SV2B, CEP295, DHX36, PRRC2B, HAT1, MPPED2, NECTIN3, KLHDC10, NIN, PCSK2, CHD2, ARID4A, MBD2, TUSC3, CLASP1, CHSY1, PIGN, ITPKC, UNC80, CEP85, CD163L1, EFCAB11, GDAP1L1, CLOCK, ROBO2, ESYT2, SEC22A, ARHGAP35, SRCAP, PRDM5, KRABD5, HERC4, ANKS1B, HERC2, COBLL1, CACUL1, ITPR2, PPP6R3, SNX13, CD46, MPHOSPH9, DCAF6, CRBN, DLGAP2, LMLN, UBE3C, CHPT1, DDX10, AK5, UGGT1, CCDC18, VAPA, BARD1, SLF2, RBM26, MYH10, ARHGEF7, LARP1B, FBXL4, RNF138, KDM4C, PMS1, ANK3, RC3H1, KLHL20, KIAA0753, CPNE3, USP37, RTN4, ZNF493, AATF, CEP89, DGKB, PPP2CA, UBE2V2, STXBP5L, LRPPRC, DNAJC6, RYK, EIF2AK4, TAOK3, TBC1D19, RAB3IP, UBE3B, NCOA2, MDGA2, MAPK9, MAP4K3, RBM33, PLCB1, FIG4, ATP2C1, TPST1, AGTPBP1, GALK2, EEA1, DAB1, RC3H2, MAML2, FMN1, ARL8B, GUCY1A2, PUM2, SUV39H2, PHF20L1, ZNF420, NRIP1, FCHSD2, DIS3L2, CWF19L1, SLC1A4, UBE3A, HECW2, TMEM135, BMPER, CFLAR, FAM216A
